Source: Rummagene, which extracts columns of genes from supplementary tables. Genes are given as human symbols even where the study used another organism, and not in the table's order.

Genes (13): ATP5F1D COX4I1 COX6B1 CS CYCS IDH3A MDH1 NDUFA6 NDUFB7 PDHA1 SUCLA2 UQCRH UQCRQ
Column: 42255_2023_891_MOESM3_ESM.xlsx-Fig_4-Unnamed_14
Caption: **Source data**  Data and statistical source data for Figs. 1–6 and Extended Data Figs. 1–8

Paper: PMC10663156
